Paper: PMC12378450
Source: Rummagene, which extracts columns of genes from supplementary tables. Genes are given as human symbols even where the study used another organism, and not in the table's order.

Column: 41467_2025_63290_MOESM4_ESM.xlsx-D14bulk_mRNA-DESeq-derived_differentially_expressed_genes_between_DD14_control_and_DE_organoids_total_mRNAseq
Genes (301): IRX1, FAT1, TUBB6, TYRO3, DLK1, LYST, SCARA3, AOX1, SMCO4, CRIM1, BCAT1, PLXNA2, ELF4, AMIGO2, MUC1, COL13A1, VIM, TMEM52B, SLCO3A1, GRAMD2A, TFAP2A, ID4, EFNB1, CHGB, PRR15L, MYO1E, SLC25A4, HEYL, B4GALT1, NPR1, IGFBP4, ADAMTS2, CLDN10, ABLIM1, DLC1, CLIC5, CCBE1, SLC16A1, MEIS2, NBEAL2, CLDN3, GDNF, EPHA8, LTBP2, OLFM3, POU3F3, GALNT3, TBX2, NEFL, CLDN5, VAV3, COL5A2, SCNN1A, CRYM, EMX2, UGT8, MGLL, RAB25, SPIB, ID2, PEG10, IGFBP5, HOMER2, PDGFRA, MAFB, HLF, LINGO1, TESC, FOXL1, NIBAN1, KCNK3, CXCR4, MID2, NECTIN1, CLU, ID3, GAL3ST1, TRIM37, SIM1, CYB5R2, DCDC2, ADAMTS12, HOXB6, ST8SIA5, F13A1, SOX4, HNF1B, STUM, CGN, CNTN5, CLDN4, LDAF1, ELOVL7, ASTN2, ALKAL2, STK39, DRD4, HOXD11, ZNF385D, JCAD, TRABD2B, CTSB, SLC39A8, DPPA2, LIMCH1, ESRP2, RGL3, MAP3K5, CD276, WFDC2, HIPK2, NR2F2, NUP210, PDLIM5, CLIP3, HOXB8, MFHAS1, BLNK, SPON1, HOXB2, P3H2, SMAD9, HOXB3, KRT19, DAB1, EIF3M, RNF144B, NAB2, ADGRD1, TNFRSF12A, AKIRIN1, ADAMTS1, ARHGEF3, GLIPR2, ST14, PITPNC1, CRB2, BMP2, OXT, NLK, SOST, ARNT2, TRIM17, WT1, TUB, DUSP6, KLK6, KCNJ15, LAMB1, EMB, LHX1, ANOS1, RFLNB, TFCP2L1, DNER, CD300LG, HTRA1, TRIB2, SYT13, OLFML3, SLC37A1, SFRP1, OGDHL, PLOD2, WDR86, BEX1, DUSP5, HTR6, CDH4, MEIS3, PAX8, IFI16, PLEKHA1, ADGRA2, CTTNBP2, PTPN3, CD24, CDH3, HKDC1, ABTB2, SLC20A2, LMO4, ABCC9, SYT6, GAS1, ISYNA1, FGFR4, MFNG, PLAU, PCK1, LLGL2, SPARC, LGR4, PODXL, CYS1, TRPM5, TUBB2B, SFRP2, WSCD1, ACP3, PDZD7, CLDN19, C1QTNF7, SLCO4A1, FOXC2, CD200, EPHA4, EPB41L5, SPATA13, MYOM2, ATP8A1, CLDN6, HES1, SORL1, ERBB4, SAMD11, CPXM1, UTRN, CHRNA9, SH3YL1, MYORG, DMRT3, COL9A2, GRB7, ARHGEF19, TTYH1, PPP1R1B, ETV5, EPHB3, OTUD3, MERTK, AHNAK, DLL1, TENM1, HOXD8, MECOM, SEMA6D, NDNF, FOSL2, BCAM, PRR15, IFITM2, UNCX, ANO1, MXRA8, NCALD, PLVAP, IGSF3, NPHS1, HHIPL2, TCF21, HPN, KIRREL3, MRC2, AP1M2, JUN, GBE1, IRX2, IL1R1, NOTCH2, PROM2, CDH1, BMP7, NKAIN1, ID1, EPCAM, RASL12, PRSS23, ACVR1B, SLC15A3, HEY1, MYOF, CHRD, GFRA1, TSPAN15, SEMA4D, PLXND1, ADCY2, ARHGAP23, CXXC4, PFKL, BST2, LAMA1, ZBTB7C, ESRP1, SEMA3E, S100A9, GALNT14, PFKFB2, PAPPA2, CLDN16, WNT4, CCN2, SVIL, ETV4, SCUBE1, MPC2, CLSTN3, SIM2, FZD8, MAL
